Paper: PMC10546721
Gene lists read by software from the paper's tables and supplementary files (Rummagene). Names were converted to human gene symbols, whatever the organism studied; row order is not kept.

Column: 13046_2023_2833_MOESM6_ESM.xlsx-pENTR-Gene_Symbol
Caption: proteins that interacted with LBP. The mass spectrometry data are presented in Supplementary Table **6**  Additional file 6
Genes (136): LRG1 VIM GSDMA NPM1 HSPD1 AZGP1 RPL7 ARG1 CCT5 RPS3A RPL27A HNRNPD KRT6A LTF KRT81 LDHA PSMA8 GAPDH KRT5 PHB1 RPS2 RPL13A CCT6A FLG MCM6 HRNR KLK7 TGM3 HNRNPK PRSS2 H2AC20 KRT19 KRT4 DDX5 EIF4A2 HNRNPA2B1 RPS6 SLC25A6 FLG2 H2BC21 DSP HSPA6 KRT6B KRT13 EIF4A1 KRT17 KRT74 HNRNPU SERPINB4 FASN NUCLEOLIN JUP TUBB4B CCT8 PRDX1 RAN PDIA3 RPL19 SBSN KRT9 ACTB ATAD3B RPL4 S100A8 RPL3 TUBB DSG1 RPL7A PHGDH ATP5F1B HNRNPM PRSS1 RPS11 CDK1 S100A9 LYZ PRMT5 KPRP RPL15 DDX3X GGCT ATP5F1A PIP PARP1 ALB RPS25 LAMP1 TUFM RPS14 RPL18 H1-2 RPL13 CCT3 RPS8 FABP5 TUBA1B PNLDC1 RPL11 KRT14 KRT10 ANXA4 HBE1 YWHAZ KRT77 PCBP2 HSPA8 RPL28 CCT2 RPS9 RPL24 KRT16 HSP90AA1 KRT1 ANXA11 TCP1 GART EEF1A1 ELAVL1 ENO1 KIF11 RPL12 HSPB1 EEF1G RPL14 UBA52 CASP14 DCD EEF2 RPL29 KRT2 CCT7 HSP90AB1 KRT82 RPS3 CTSD TPI1

Column: 13046_2023_2833_MOESM6_ESM.xlsx-LBP-Gene_Symbol
Caption: proteins that interacted with LBP. The mass spectrometry data are presented in Supplementary Table **6**  Additional file 6
Genes (194): LYZ DDX17 ALDOA PPM1A PEBP1 ATP5PO HNRNPA1 NPM1 CLTC YWHAQ H2BC18 TPI1 TUBB4B HSP90AA1 RPS25 SCAP PSMA1 RPN1 PSMB7 RPLP0 PRDX1 RPS7 RPS8 GTF2I LORICRIN PSMA8 ANXA1 RPS10 PSMB6 LMNA SLC3A2 RPL6 PRDX6 SLC25A16 ATP5F1A HSP90AB1 BAG2 RPL11 KIF11 PSMB3 EEF1A1 PSMD11 HNRNPC S100A11 DSG1 PDIA6 H2AC20 ENO1 TGM3 NME1 RPL18 MDH2 PKM GFAP TAGLN2 CALR AZGP1 RPL4 EIF4A1 RPN2 RPS5 VCP RPL7 PALLD HSPA8 PKP1 RPS2 RPL26 HSPA5 RPS19 YWHAB LDHB HSPD1 PHB2 UBA52 S100A8 RPS3A TUBB PSMC5 RPS4Y1 GSTP1 RPL23A RPL39 RPL13 HSP90B1 DCD PCBP3 TUFM PCMT1 HRNR PGAM1 SERPINI2 LETMD1 HBB PDIA3 P4HB RPL8 JUP EXOC5 RPL7A H1-4 DSP SLC25A3 RPL36 RAN TLR4 RPS6 RPL14 COL20A1 EEF1G PRDX3 PSMB5 DSC1 TMEM33 ATP5F1B RPS23 PSMC3 HSPA1B ACTA1 ANXA2 GCNT4 PSMA4 LDHA RPL24 VIM PSMD1 RPL12 TUBA1A RPL15 TUBA1B SNRPB RPS3 HNRNPH1 TMEM259 ALB PSMA6 PIP BAZ1A SERPINB12 HNRNPK HNRNPA2B1 RPL18A GGCT PFN1 PSMA3 SET XRCC5 TRIM21 HNRNPU RPL27A CCT5 EZR CANX DCDC2 YBX1 CKB CFAP57 RPS18 RPS14 PRSS1 EEF2 HSPA9 RPL19 PSMD2 ACTB CCT4 SLC25A5 PHGDH FLG2 GAPDH RPL34 CSTA PGK1 RPS16 DDOST KPLCE YWHAZ HSPB1 RPS9 NEFH AHNAK ATP5F1C RPL35 PSMD3 CASP14 H1-5 S100A9 RPSA GRN NUCLEOLIN LBP SFPQ RPL3 PPIA

Column: 13046_2023_2833_MOESM2_ESM.xlsx-Sheet1-Gene_Symbol
Caption: according to the manufacturer's instruments. The secretome profiling data are presented in Supplementary Table **2**  Additional file 2
Genes (48): TF TAGLN2 CRP C1QB ITIH3 HRG JCHAIN F5 THBS1 APOA2 FETUB PLTP C1RL LRG1 CDH5 QSOX1 S100A8 C1QC RBP4 SERPINF1 PPBP SAA2 CST3 GSN PTGDS FCGBP C1QA CFD ALB APOC3 C1R KNG1 EFEMP1 CD44 SERPINA3 IGFBP2 AHSG SAA1 LYZ ORM1 PON1 HPX CFHR2 MASP2 LBP VWF AMBP APOM
